Paper: PMC11017596
Gene lists read by software from the paper's tables and supplementary files (Rummagene). Names were converted to human gene symbols, whatever the organism studied; row order is not kept.

Column: 12889_2024_Article_18428.nxml-Table_2-Unnamed_0
Genes (5): KRT1, KRT3, KRT4, KRT5, KRT7

Column: 12889_2024_Article_18428.nxml-Table_2-Unnamed_9
Genes (6): ATP5PF, F2, F3, F5, F7, F8
